Gene lists read by software from the paper's tables and supplementary files (Rummagene). Names were converted to human gene symbols, whatever the organism studied; row order is not kept.

Genes (419): ASPN COL12A1 KLF2 PLAU ESM1 BICD1 CILP2 GJA1 NID1 TRPS1 MMP19 PXDN CLDN11 ANTXR1 IER5L DDIT4 FOSB QTRT1 FRAT2 ZNF385A CD36 ABLIM3 HTR2B FSTL3 INHBB DENND5A BNC2 IER5 GPR35 NKX3-2 PABPC4L NPR3 ADAMTS5 SIGLEC1 GAS1 LAMP5 INHBA C6orf15 PLAT KDR DOCK4 CDX1 CREB5 IGFBP7 ARMCX2 CYBRD1 LFNG EGR3 PMP22 LMCD1 MPDZ SPINK1 TAGLN3 MYO5B TMEM106C VIM GADD45B PRICKLE1 POFUT4 SIX4 FERMT2 PHLDB2 EMP1 FGF2 ITGA5 TUBB2A C1QTNF3 C11orf96 CCL7 KIF26B SLC3A1 SPP1 STEAP4 FOS MRAS FAP ECM2 F2RL2 AHRR ZMAT1 ETS2 FABP4 STAC ACSL5 PRLR SMAGP HSPA6 KLK6 AKT3 WSB1 HOXC4 ANXA1 NRP2 CNTD1 LAMA2 FCAMR SLIT2 SLC12A2 ENTPD6 CFTR C5AR1 EFEMP2 SEMA4C BSPRY WASF1 CCL22 CTHRC1 COL1A1 ZEB2 ALDH1L2 SGCD VSIG4 PDLIM3 PANK1 MPC2 SACK1A TNFSF11 EPHB2 RASA3 PDLIM7 EGR2 SIK1 MAP3K8 IFFO1 OLR1 MARVELD2 EPN3 RGS2 SGCE KLK10 SPARCL1 ARRDC3 CAMSAP3 TCEAL4 ERRFI1 FAR2 FRAT1 GULP1 LAMC1 WDR47 FLNA MEIS2 DAPK2 ERMN TIMP1 ZNF469 CRYAB GOLIM4 SUGCT NLGN4X MAP1B HOXB8 LLGL2 HLX DCTPP1 KCNJ8 MGP NRIP3 ETV5 POSTN ATF3 MSN MCEMP1 GPX8 COL1A2 BAG2 ITPRIP NR2F1 STON1 INMT MS4A14 VAT1 CHPF CSGALNACT2 S100A2 KRT6A PRKD1 SERINC5 LAMA5 PTHLH NOS2 AEBP1 TMEM52 SPOCK1 SCRN1 CST6 DAPK1 FST SLC2A3 C5orf46 HOXB4 ZDHHC23 FBN1 AOC3 RDX HMCN1 CCDC88A COL4A1 SGIP1 ARL4C ADAMTS1 CAMSAP2 IGFL1 KCNE4 IGFBP3 CTSS ECM1 CARD16 ARHGDIA LIN7B COL8A1 SCG2 NXN ZFP36 ISM1 PDGFRL GSTM4 TRPC1 CERCAM LEMD1 TNIP3 QKI CHSY3 COL5A1 RIMKLB CYP2S1 ACTN1 KIAA1549L BEAN1 DUSP1 CHL1 TPBG ZFPM2 PRRX2 CYP1B1 EHBP1 MRC1 EGR1 PIWIL2 CRYM COL6A3 COL3A1 PLXNB3 BOC ACTC1 AXL ACVR1C PMM2 IL1R1 ANGPT2 FRY THBS2 PFKFB3 HOPX SPON1 SERPINH1 A2M KLK7 SPAG1 HS3ST2 CCDC102B RBP7 ZNF703 PAPPA MITF CRISPLD2 ANGPTL4 VKORC1 ATG14 VGLL3 SUSD5 VEGFC RBMS3 FOXC1 FSCN1 LRRC17 MXRA8 TUBB6 COL10A1 REV3L SEC31A DDC GLIS3 MICU3 PCDHB5 SCARA3 MATN3 DUS1L RHPN2 ANKRD6 FRMD6 HOXB3 SLC39A8 HOXB2 UST SPOCD1 COLEC12 PRR15L COL18A1 PCOLCE2 GEM PAEP GPRASP1 MCAM CD109 LRRC8A EHD2 PPFIA3 HAS1 CD247 ZNF532 DLG5 NRP1 MYL5 KRT16 SFRP2 CASP4 AHNAK2 WWTR1 TSHZ2 TMEM45A MYB CALB2 PEA15 ADIPOQ CMTM3 COL5A2 OLFML2B STC1 SPARC ZBED2 WNK4 C8orf88 S100A11 RAB11FIP1 MLLT11 HTRA1 CD59 CAV2 TSPAN12 THBS3 TOX3 RAB2B ZNF25 ATP10B EPS8L3 ROR1 AKAP12 CDR2L MRPS25 CXCL13 FOXA2 BCL6 MYH14 LYPD6 EFS SCEL LGALS1 PRDM6 TNS1 GUCY2C CDKN2A PLN TTC7B S1PR3 CSRP2 ALDH1A3 CYP2J2 DZIP1 MAP4K4 FHDC1 NOX1 CCL20 CLIP4 RAB11B ETV1 LTBP1 TM4SF1 COMP SALL2 KRT6B VCL RHOD MARCO CASP6 GUCY1A2 PNMA1 DCBLD2 CLN3 LAMC2 SERPINE1 PCSK5 GLRB TRIB2 CCR6 ACY3 SPRY4 CALD1 ANO1 DYNC2H1 CHST15 NRK VCAN VWF RGS16 CD3D DUSP16 TIMP4 SRGAP2C MCC PTPN14 JUNB TRABD2A ACTA2 ATP2B4 PEAR1 TNFRSF1B HOXC6 GPX2
Column: 12967_2023_4547_MOESM27_ESM.xlsx-419_prognostic_genes-419_prognostic_genes
Caption: cohort. With a P-value less than 0.01, 419 prognostic genes were obtained (Additional file **27**)  Additional file 27. Table S12: Genes for constructing ERSGs scoring system

Genes (37): AHRR DUS1L PRRX2 CHL1 KLK6 S100A11 CXCL13 LFNG HOXB8 TNFSF11 ZNF703 RHOD CARD16 CCL22 FRY LYPD6 ESM1 SIX4 KLK10 JUNB HOXC6 CCR6 NPR3 INHBB RAB11FIP1 SCEL EPHB2 TIMP4 KRT16 ZFP36 TNFRSF1B ATF3 RAB11B SLC39A8 ETV5 RHPN2 SCRN1
Column: 12967_2023_4547_MOESM27_ESM.xlsx-37_LASSO_genes-LASSO_genes
Caption: cohort. With a P-value less than 0.01, 419 prognostic genes were obtained (Additional file **27**)  Additional file 27. Table S12: Genes for constructing ERSGs scoring system

Genes (43): CCL22 LTBP1 KLK10 FRY MATN3 LFNG KDR FHDC1 GSTM4 SPRY4 HOXB8 NRIP3 HOXB3 RBP7 PPFIA3 FABP4 CDX1 CD36 ETV5 GOLIM4 FCAMR MAP4K4 PCOLCE2 CD3D SIX4 ZFP36 FOSB ARRDC3 ERMN ZNF703 FOS RHPN2 LIN7B CASP6 INHBB PRLR PFKFB3 ACY3 CYP2S1 RHOD TAGLN3 CYP2J2 MRPS25
Column: 12967_2023_4547_MOESM27_ESM.xlsx-43_Random_Forest_genes-Random_Forest_genes
Caption: cohort. With a P-value less than 0.01, 419 prognostic genes were obtained (Additional file **27**)  Additional file 27. Table S12: Genes for constructing ERSGs scoring system

Genes (18): STAT1 CCL5 HLA-DRB1 CD276 HLA-DQA1 CXCR6 CD8A LAG3 IDO1 TIGIT CD27 CXCL9 NKG7 CD274 CMKLR1 HLA-E PDCD1LG2 PSMB10
Column: 12967_2023_4547_MOESM21_ESM.xlsx-genes_TIS-genes
Caption: ICB is calculated based on 18 IFN-γ-responsive genes and their corresponding weights (Additional file **21**)  Additional file 21. Table S6: TIS genes

Genes (17): IDO1 PVR TIGIT CD274 CD200 CTLA4 LGALS3 ADORA2A CD80 CEACAM1 BTLA CD86 CD276 LAIR1 CD200R1 KIR3DL1 VTCN1
Column: 12967_2023_4547_MOESM19_ESM.xlsx-ICI_inhibition_20_genes-Inhibitory_immune_checkpoint
Caption: histocompatibility complex (MHC), receptors, chemokines, and immunostimulants; and 20 inhibitory immune checkpoints (Additional file **19**)  Additional file 19. Table S4: 20 inhibitory immune checkpoints

Genes (6): ZFP36 HOXB8 KLK10 ZNF703 CCL22 INHBB
Column: 12967_2023_4547_MOESM28_ESM.xlsx-Sheet1-ERSGs_genes
Caption: six genes weighted by their regression coefficients in multivariate Cox regression model (Additional file **28**)  Additional file 28. Table S13: Coefficients of genes in ERSGs

Genes (602): EVI2B STAT2 GMFG ARHGDIB SIGLEC10 NAIP PIK3AP1 CD14 RNASE6 PPM1M CTSL IPCEF1 WIPF1 CXCR2 DERL3 CARD16 CLEC2B CTSB STAP1 CSF3R CCR2 CD40 SLC38A6 BCL2A1 NPAS2 DOK2 OPTN RNF166 IRF2 CTNNBIP1 PON2 LILRB1 ARHGAP4 C1QB P2RX7 COTL1 MS4A7 TMEM140 CHIT1 CTSC ZAP70 TNFSF13B PSAP HES6 MCEMP1 FKBP5 FAM241A LAIR2 ATP6V0D2 LAX1 CASP4 EFNA3 ST3GAL5 CD69 PLEK CD38 CCL22 C5AR1 SLC7A7 SELL FAM222A JAML SOD2 UBASH3A THEMIS2 LAG3 PTPN22 EBI3 SLC31A2 PYGB CD79A CLEC4A CD300A TNFAIP2 TM6SF1 TCN2 HLA-DQB1 SIRPA IL1A LST1 CTSH SUCNR1 EVI2A CD37 NAGK GPR183 LRRC36 MNDA TLR8 CCL8 PROK2 MFSD1 BIN2 GLUL MAN2B1 SERTAD1 HLA-DPB1 NINJ1 CD48 IGSF8 MILR1 RAC2 GIMAP6 ZNF703 PNOC ALOX5AP APOL3 ALOX5 LCP1 IFI16 S100A12 H1-0 CADPS PLA2G7 FCGR2A GNB4 LSP1 IL23A CLC CD72 LILRB5 GM2A ADAM28 SLC37A2 FGL2 PRXL2A CD86 P2RY13 HES1 KYNU CXCL1 SNX10 CTSD MMP9 FCMR GIMAP7 TG PTPRCAP MGAM MS4A1 GPR84 CRTAM GPR171 FTH1 CLEC7A IL2RB GPR65 TNFRSF18 CYP27B1 APOBEC3G S100A9 RNASE1 ADAP2 DOCK10 TCIRG1 LGMN TNFAIP6 HCK MCTP1 CALHM6 HLA-DQB2 CD8A S100A8 SERPINB2 TNFRSF17 THEMIS TMEM273 LILRB2 EHD1 CSF1R TREM2 IGLL5 PAX5 PLA2G2D CCL5 CLIC2 PLD3 TLR2 DAPP1 DNMBP FCRL3 LAPTM5 SERINC5 TDO2 C1orf54 C1QC TIAM1 IL10RA VSIR BTLA GRN CMTM2 CCL19 CPVL CYP2S1 KLRC3 FDCSP GPAT2 C3AR1 ARHGEF6 ADA2 GIMAP2 CD19 ADGRE3 FFAR2 FAT1 LY86 HOXA10 CXCR6 TMC8 IL7R IGSF6 HCLS1 MGAT5 RHOH ATP10D G0S2 MRC1 TMEM154 BST1 UPP1 RGS1 CSF2RB USP54 PIM2 LPXN FGR DPEP2 CD1E SRGN LHFPL2 CD27 SIGLEC5 SIT1 DENND1C CD96 RGS18 CD300LF ITGA4 SLAMF8 RCSD1 RASSF5 SLC16A6 OSCAR SPOCK2 SPMIP5 HLA-DMA TCL1A TLR7 DOCK8 CHRM3 HMOX1 ADCY7 FCER1G DCSTAMP EVPL ELL2 ARHGAP9 FPR3 FCGR2B CXCL9 TAGAP P2RY10 GNS NFKBIE TIMD4 SLC15A3 STK17B IL18R1 TMEM255A LTF MYO10 SLCO2B1 LILRB3 DUSP2 CXCL13 IGFLR1 GBP5 AMOT NAMPT OGFRL1 CXCL16 PTPN7 CR1 NRROS PTX3 GNLY ADGRG3 GPNMB SLAMF7 MYO1G CAPG PIK3C2B CD163 PLXNC1 ST8SIA4 POLM TOB1 LAIR1 SASH3 CXCL8 TIPE2 TPRG1 PILRA MS4A14 PIK3CD PPP1R16B NCKAP1L LCK BTK ADAM8 BIRC3 FYB1 GPR18 BATF IL21R KLRD1 CHI3L2 SLC43A3 CCL21 P2RY12 GLB1L2 PARP8 CD1D CD83 ACP2 PSTPIP1 STX11 ATP8B4 LY96 SH2D2A GIMAP4 DOCK2 TYROBP SULT2B1 CD82 TBXAS1 ZNF827 CLEC4E FCRLA NPL HTRA4 CORO1A GNA15 CXXC4 CD274 LILRA6 MZB1 ICAM1 EVL ITGAL VPREB3 CCR5 CHST11 PTPRC MCOLN1 APOE SLA ITGAM NR1H3 RUNX3 CLEC10A CCDC88A FERMT3 CCR10 FAM13A CD180 LAT ELMO1 DRAP1 ICAM3 FCGR3B GIMAP8 GATA3 FCAMR GPX1 CD2 SERTAD3 CTSS C1orf162 SAMSN1 LILRB4 AIF1 KLRB1 EOMES CD3D RGS13 GLIPR2 PRDM1 PVRIG FLI1 SNN GAPT GALNT6 ATP6V1B2 VAV1 FAM171A1 CR2 ANXA2R MS4A4A SGK1 MCL1 DUSP18 PLEKHA6 HK3 PIK3CG SH2B3 DNAAF11 CD7 HLA-DRA TNIP3 PLEKHF1 CHST7 TRPV2 IKZF3 MYO1F FPR1 PAEP SIGLEC1 CCL18 SMAP2 SIRPB2 IL1B CD33 HSD17B7 SECTM1 TNFAIP8 CD3G HLA-DPA1 ATOX1 OSM TENT5C MMP12 SEMA3F CXCR4 SAMHD1 TRAT1 RIPOR2 CYSLTR1 RAB8B CYBB ITM2A CCR3 CD247 PLA1A UMODL1 BATF3 VNN2 LIPA TNFRSF1B CPNE5 P2RY8 KLHL6 TBC1D10C CHI3L1 MPEG1 CD3E FES CD53 CSF2RA HAVCR2 RAB24 RGMB DPYD NABP1 NKG7 SLC2A3 IL2RA UCP2 ICAM2 TGM2 TRIM22 LRP4 CD84 CYRIA ITK IL18RAP HLA-DMB VSIG4 CCR7 PLAUR CPA6 PYGL RASGRP1 MERTK ZBED2 SLC1A3 NPC2 RNASE2 ACP5 P2RX5 IFNG HCST TFEC GIMAP1 FABP6 DOK3 STAT4 PRF1 RGS19 MAFB SNX20 CYTIP RASSF2 HLA-DQA1 C1QA GSE1 STK17A LRP6 FCN1 SLC9A9 RENBP NXPE3 KLK5 CCR1 NLRP7 GSAP OLR1 ZEB2 IRAG2 GPR34 GZMH RAB38 TLR1 ADORA3 MS4A6A METRNL PPT1 IFNGR1 DRAM1 FOXA2 TIGIT CTSW ITGB2 TNFAIP3 PPP1R18 FCRL5 FUT1 SERPINB9 ARRB2 NLRC3 BANK1 TREM1 PLEKHO2 BLVRA VMO1 METTL25B PKHD1L1 CX3CR1 LRRC8E NFKBIZ LCP2 NOL3 FPR2 STING1 NCF1 IL2RG CD74 MSR1 RASSF4 RILPL2 ROCK2 ADGRE2 AMPD3 GSTO1 PREX1 SLC25A37 NCF2 NCF4 CD52 SLFN5 KLHDC7B IL4I1 ENPP2 MANSC1 SAMD12 PCLO ICOS PDE4B SAT1 CFP CCL13 CCL7 RNF144B ADGRE1 HCAR3 LFNG GZMK SPI1 ARHGAP30 CCL4 FASLG CCR6 PROX1 PTAFR CST7 HAPLN3 TM2D2 HOXA7 ADM KLRF1 IL1RN
Column: 12967_2023_4547_MOESM25_ESM.xlsx-WGCNA_module_genes-Green_module
Caption: respectively 605, 900, and 1089 genes in green, yellow, and blue modules (Additional file **25**)  Additional file 25. Table S10: WGCNA module genes

Genes (897): TSPYL4 HOXD11 KCNIP4 SCG2 TACC1 HSPB7 PLTP FEZ1 CIDEC TTC28 KCNN4 BTG2 CILP RET RNF146 AASS DUSP1 CERK CREBRF PDE3A JAZF1 ABL1 ITGA9 SMTN STAC CELF6 GPR27 IPO4 DVL1 PLSCR4 PDE2A SPARCL1 PTBP2 COL21A1 TNS1 TAGLN3 CSRP1 CCDC146 BMX WFDC1 BBX SESTD1 PRKAR1A TCEAL2 CHD3 MBNL1 PLAC9 ADAMTSL3 HAND1 EPPK1 RSPO2 JAM2 DNAAF9 SMARCA1 SOCS2 CD36 STON1 BAIAP2L1 SGCA BOK ST6GALNAC2 MAL MAP9 TSTD1 RASD2 ATP1B1 FAXC SLIT3 KLHL21 DDHD2 CLU HBD ITGA1 SLCO4A1 SLC24A3 CSPG4 PLA2G4C FOXP2 FBXL5 BEX1 IGSF10 PALM LIFR NBEA PDE1A TYRP1 NKIRAS1 EHBP1 SFRP1 CHODL ADORA2B GPIHBP1 HEXIM1 TRARG1 NEK7 TAGLN RAI2 EDNRB CPXM2 WDR47 PBXIP1 EXTL2 GOLGA8N NEXN LSR NEURL1B GSTM3 UST ZBTB8A FGF13 PTGFR CBX7 PDE3B ITPR1 GJC1 RBFOX3 CCL11 MTFR1L CHKB DNAJB4 TMEM35A SHISAL1 ENTREP1 LONRF3 PPP1R12B COL24A1 USP9Y PKIG PSD LMO3 PLIN4 PIP5K1C CLIP3 PDZK1IP1 FGFR2 TMEM131L CLMP KLF9 NME5 KPNA5 THRB DDR2 NR4A1 SH3BGR CFD KIZ NDRG4 TXNIP CPQ SGCE GNG11 KCNT2 ASPA MN1 FGFRL1 EVA1C ARMCX1 KRABD1 C2CD2 FXYD1 ZNF385B TENM2 SLIT2 NINL MAMLD1 PTCHD1 TSHZ1 PI15 ATL1 NACC2 FBXL8 RASSF9 SH3BGRL PLN FBLN5 MARCKSL1 TUBG2 PINK1 P2RY14 RBPMS2 ARHGEF3 PLP1 C3orf70 CFL2 WASF3 PDE8B MAMDC2 CDH3 FERMT2 INSC LMO4 F2RL2 WHRN GAP43 RBP7 SPART JCAD POPDC2 PLEKHA4 ABI3BP CHFR GPM6B WWTR1 ASB5 CTSO PCDH18 NKX2-3 EID2B ZCCHC24 ROR2 ADRB2 NAP1L3 VAT1L ZNF559 FGF2 ACACB FBXL22 SELP HBB ITGB1BP2 ITGA5 TRPS1 CNFN ANTXR2 MAN1C1 TOR4A CUEDC1 KLHL13 WSB1 FAM107A MFAP4 TAC1 ZBTB4 ANO5 IL20RA CHRDL2 DIPK1A MID2 KAT2B CHRNA3 VCL TUBA1A CEBPD C7 AP1S2 SEC23A DES MICU3 LSAMP MEIS1 GSTA4 CADM1 EGR3 PEG3 PHLDB2 IGF2BP2 FHOD3 PLPP3 CORO1C EGR1 PKIA TPM1 PGM5 CAMTA2 PTN DENND2B PGBD1 CMA1 CITED2 GNAI1 SORBS1 MYLK FXYD6 SCRN1 ADCYAP1 CYP4B1 F11R VGLL3 CALD1 MCAM ZNF880 SLC25A12 PBX1 IP6K3 CAMK1 PTGS1 ATRNL1 GYG1 KCTD12 CNTNAP1 TMOD1 DYNC2H1 THSD7A SEMA3G SUSD5 TMTC2 ACKR1 ZNF304 TMEM178A ZSCAN18 TTC7B BAG2 ITGA7 GALNT14 TMPRSS4 NEFH SLMAP PNMA1 LRRN4CL CIRBP ANXA4 ZFP82 DIP2C CAVIN2 TSPYL5 CHAC1 DACT3 IRF2BPL HOXD8 DLG5 ECRG4 SECISBP2L SYNPO2 RORA CBX6 HAS3 MSRB3 ADAM33 BDKRB1 PCDHB5 PDPR PRKCB SHISA3 ARHGEF25 TUBB2A SCN4B ARHGEF26 SELENOW FLNC DIRAS3 IGF1 CPE OTUB2 TMEM47 HCFC2 BEX4 THTPA C3orf80 TGFB1I1 PLCD4 PJA2 NME4 CELF2 DPT ZNF518B DMPK RIPK4 STX12 FAXDC2 FLNA PIRT ZNF415 ATP2B4 MTURN JMY IGFBP4 OSR1 RAB30 ANKRD35 SYT4 ARHGAP6 NR4A3 SCN9A ENC1 CCDC50 PTPRM NGFR FAM50B TCEAL4 KCNN3 CPED1 POU2AF2 TUSC3 STEAP4 C16orf89 S100B RBPMS ROR1 TIGD7 MAGEE1 PDZRN3 REEP1 LRFN5 NCOA1 FOS ZMAT3 GSTM4 CCDC106 RBM24 OR51E2 KLHL42 PRNP ITGA2 SENP7 RBMS3 GRIN2D PDE4D SLC27A3 PRKAR2B ALDH3B2 IRS1 CAP2 SGCD CLDN5 KCNMB1 DORIP1 ULK2 PTGDS RERGL LRRK2 RGL1 MYOCD GPR146 BNC2 ADIPOQ FRY CDIP1 VIP SRPX PRPH LVRN ATG14 SASH1 ADAMTS8 TMEM141 RSPO3 FAM149A RUNX1T1 MEOX1 RGMA ODAM CTSG KCNQ4 PLBD1 GSTM1 MYH14 STMN2 GUCY1B1 KCNH2 PPP1R1A ZDBF2 ACTG2 TPSAB1 TESC SERTM1 ADAMTS1 STOM JAM3 TET1 ZNF404 BTC GDF15 FAM229B RPS6KA5 TMEM200B SCRG1 PI4KA CRYAB COL28A1 PTPRZ1 CIDEA ZFP36 SULT1C2 NFIA FHL1 VLDLR F8 SOX11 LMOD1 RAB9B DOCK11 TIMP4 NLGN1 DMD HOXD10 SNAP25 SEMA3A HOXD13 LAD1 TCEAL7 ZNF25 DPY19L2 NAP1L5 CA11 PDLIM3 HDX DZIP1 PPP1R14A ANKRD29 TMEM100 PENK RERG CAV1 ZNF655 ZSCAN26 IL6ST TSPAN18 PJVK ZNF615 SPINK13 CASQ2 PRIMA1 ANGPTL1 FAM117A CCDC69 SV2A SATB1 EID1 RCAN2 SCD5 PRL GRHL3 FZD7 TBCK CSRNP1 COX7A1 PIAS1 SACK1D PRSS23 CLIP4 ASAP3 TRERF1 FCER1A RGS5 KLF10 RPRM CCNB1IP1 SETBP1 SCUBE2 SCN3B TSPAN11 ATF3 EPB41L3 TCEAL3 NAP1L2 FBXL7 FAM13B ANGPT1 EMCN KCTD15 CDK17 SERTAD4 TRPC1 RPS6KC1 FAM13C ATP1A2 FREM1 PRDM6 TMOD2 PBX3 PHYHD1 LIMCH1 PTGFRN MTCL1 CIMAP3 KL PLXNB3 ASB2 NECTIN4 MYL9 DPP6 SLC1A5 ZMAT1 SIDT2 MPDZ TRIM6 LPAR1 IGIP RIMKLB RCAN1 AOC3 NQO1 TENT5B LGI1 ST6GALNAC3 CCDC9B ST8SIA1 FOXF1 TMEM170B HDAC4 FAM228B SCN7A KCND3 TXNL1 SAXO6 MYOM1 PHC1 CHRDL1 PRKG1 MYOC DAAM2 AMIGO2 DAAM1 PCOLCE2 OCIAD2 SNCA PCDHB7 GREM2 GHR KATNAL1 TNC RYR3 C1orf116 ARNT2 BNIP2 SACS MYH11 NIPSNAP3B PPP2R3A RAB11FIP2 PNCK TSPAN2 BDH2 SH3BP4 NICOL1 LEP LYVE1 MGARP RAB23 FOXF2 TRAM1L1 TEAD3 CCBE1 MYCT1 NFIB GPM6A TCF7L1 PKP3 COL4A5 KLF6 OLFML2A ILK HKDC1 ZNF134 HSPB6 POLK HPGDS MEF2C AGTR1 UTRN ZBTB16 CNGA3 RGL2 CHL1 DSTN SERINC1 CACNA2D3 PCDHGA4 L1CAM PLIN1 ROGDI SMPX PRKAB2 SLC26A4 RYR2 SCN3A PPP1R3C MYOT LGALS14 CIART TGFBR2 DNAJB6 PRSS22 ELOVL4 GLI3 LIMS2 RASSF3 SALL2 RBM20 LONRF2 SPINK6 RNF217 PTGES3L P2RY1 SLC10A4 CDH19 HDGFL3 TRIM23 ZNF658 TCF21 INPP5A PLEKHO1 NPTX1 INPP5D ZNF512 PLA2G5 TTLL7 ZNF610 TUBB6 CDC42EP3 PAMR1 ZNF662 RGS2 GNAZ STARD9 SDC1 PRRT2 DCLK1 PDK4 GABBR1 MLLT11 ZNF347 COL4A4 RNF19A STARD13 COL14A1 CACNA2D1 YPEL5 DNAJB5 METTL27 MS4A2 ATP13A2 UVRAG HSPB8 TIPE1 RASL12 RNF180 CEP126 CREB5 KIT DCTPP1 PRKAA2 ABCA8 ACTC1 ZNF879 C1QTNF7 CACNA1C PRUNE2 SLC26A11 WLS APOBEC3C PRND GPX3 RNF150 MORN5 CPEB4 PPP1R12A SLC7A10 NAALADL1 CRYBG3 ANKRD22 PCP4 FAT4 TMEM139 ERO1B FBXO30 IRAG1 BCL6 TCIM CXCL3 F13A1 CPA3 ZNF211 EML1 MSRB2 GUCY1A1 INA MELTF PIP4P2 FABP4 PDE5A NIBAN1 TMEM92 NPY PDZRN4 GPRASP1 DISP1 GPR155 KLHL5 SVIL PLCL1 POLI ITIH5 GEM KLHDC8B SCARA3 KCNMA1 NBPF1 THRSP LPL ZBTB20 PARVA PLEKHH2 JPT1 THBS4 MEIS2 OSBPL1A MAB21L2 RHOJ ENAH XPA HSPB1 NRXN3 IL36R MPPED2 ADGRD1 NUDT11 NDN RAB25 DUSP22 CALM1 SORBS2 GKAP1 NOXO1 C8orf88 AKAP12 PFN2 MSX1 BOC RTN1 NUPR1 PNMA8A LPP TNS4 OLFM1 UCHL1 GPAM KDM5D MMRN1 TGFBR3 CXCL12 SEMA3E FBXO32 PLPP1 REV3L LRCH2 SYNM PF4 RAMP1 SOX9 ANK2 SST FILIP1 DNER TPSB2 EPHA7 BCHE PCDHB4 GNAL KRT24 SYNC SOX17 PALLD CNN1 SHC4 MRGPRF PITX2 OGN LAMA5 SSBP2 ARC NEGR1 TMTC1 EOGT CACNB2 PRICKLE2 HACD1 NTSR1 TSHZ3 PYGM ZC2HC1A AHRR LIPE INTU CORO2B C1QTNF2 RDX PDLIM7 ADH1B WASF1 PCSK2 FOSB NFIC TACR2 TNMD POPDC1 TPM2 AQP1 FNBP1 GSTM2 NR3C1 TDRP EID3 MAP1B PNRC1 XKR4 MEF2A
Column: 12967_2023_4547_MOESM25_ESM.xlsx-WGCNA_module_genes-Yellow_module
Caption: respectively 605, 900, and 1089 genes in green, yellow, and blue modules (Additional file **25**)  Additional file 25. Table S10: WGCNA module genes

Genes (1085): ARHGDIA KIAA0319 HEBP1 FAM162B MARVELD2 TGFBR1 SH3BP5 HSPA6 CEBPG FOXS1 ATP10B PRICKLE1 SERPING1 FRMD6 GAS1 SEMA4C KRT80 VWF PIAS3 ACVR1C SPSB1 SLN COASY SLC44A3 ZNF580 FGD5 OR2A4 TGFB2 PRSS16 NNMT EHD2 COXFA4L2 POU2AF3 EGFLAM SPOCK1 RNF186 TPM4 MYBPC2 HTR1D PPFIBP1 CCN4 LIF OLFML1 GJA4 TSPAN12 UNC5B TMEM200A PCDHB16 PCDHB15 PLEC TSC22D3 SUSD2 CTHRC1 FADS3 LLGL2 VEGFB ADAMTS5 LRRC17 NES PCDH7 EXPH5 PODXL MFAP5 ETS2 PGM2L1 KLK7 TNNC1 VAT1 RRAD RGS17 ROBO2 COLEC12 S100A4 FCSK COL8A1 GPC6 COX7B2 CXCL2 ARPC1B KRT16 GSDME DENND2D ADGRA2 MYH10 VASN NOS2 STK39 MSN ERRFI1 ARSD CCDC92 LIN7B APLNR BAG3 FMOD BMPR1B COL16A1 PKD2 PDZD2 BEX3 HECW2 C1orf216 CLEC14A CYP26A1 FOXO1 MOXD1 PRAF2 UBXN10 IL13RA2 PCED1B LAMA2 PLVAP GLIS2 GASK1B CSF3 FOXC1 TUSC1 EFEMP2 KLK8 GADD45B FAM20A TXN GASK1A ENG ECM1 SPHK2 RAMP2 SERTAD2 CLEC5A IFITM1 PMEPA1 NOX1 S1PR1 GJA1 PDLIM4 FOXC2 EBF1 CNOT12 ROBO3 CCDC80 FAM24B HS3ST3A1 ACVR1 NOTCH3 KCTD11 LAMC1 EDIL3 SPRY4 SFRP4 ARMCX2 ORAI3 PPP1R3B SLC16A2 PDPN AXL ADAMTS16 MITF FAP MSANTD3 GNAI2 PLA2G15 MFGE8 ZNF141 ENO2 LTBP1 OLFML2B LRATD1 TIMP1 RAI14 CLIC6 XK MYB FST IL11 GJB2 TCF4 IGFBP3 IL26 FKBP10 PLPP4 RCN3 IGFBP6 PLAU ABCB1 FGFR3 IGF1R IBSP HIP1 HCFC1R1 COL18A1 CRIP2 CREM VIM POLR3GL NID2 SLC9B2 GALNT15 SAMD5 TRIM2 PLEKHG4 DUSP5 B3GALNT1 SLC41A1 SH3RF3 OSMR GPX8 UBE2E2 STC1 GFPT1 EPHB3 BPGM SNAI2 TCEAL9 HTRA3 TOX3 LIX1L SOAT1 PCK2 CYB5R3 TWIST1 NBPF4 CRISPLD1 FKBP7 CCL2 HMCN1 HOXC4 BASP1 LAMC2 ZDHHC23 TRIL SDC2 EPN3 ANO1 CDX1 CALU COL3A1 FKBP14 C2CD4A CCSER1 WBP2 NAT14 SLC12A2 SERPINF1 CH25H PCDHB14 ACP6 COPZ2 FHIT GOLIM4 BGN MAP7 CLN3 AEBP1 OLFML3 NBL1 ZNF532 MAGED1 EGFL6 CHST14 ELN ZNF300 IGDCC4 RASGRF2 SRGAP2 QTRT1 COL10A1 SPHK1 LCN2 CNKSR1 TNFSF11 SPRY1 ACP3 NKX3-2 PRRX1 FAM167B IFFO1 GALNT10 ZSWIM5 DUSP16 KDR RAB11FIP1 CNTN4 DDC DEPP1 CD248 HTRA1 MXRA5 SLC12A8 WNT2 RABAC1 RAB11B COL4A2 AKT3 RILPL1 TRABD2A SULF2 VKORC1 ANOS1 FAM221A TPST1 LPAR6 HOMER3 PLOD2 DDIT4 SOX18 ACSL5 USP11 TNNI2 PGBD5 NT5C3A CDK10 ANTXR1 SLFN12 ECSCR PDE10A CLDN11 SLC39A8 FMO2 TBC1D9 TPST2 RNF24 IKBIP CALHM2 POF1B TTC32 ROBO1 CRCT1 DBN1 C1S CAMSAP3 COL5A3 C1QTNF6 NKAIN2 CAV2 CST6 LAMB1 ARHGAP32 HRH1 HOXB6 MAFF RFLNB CASP6 CCN1 NRP1 MCCC1 SUGCT GPR137B FZD2 PALMD ELF3 ARL4C CLEC11A MAP1LC3B MFAP2 HACD4 SYT13 PNMA2 GABRB2 MYO5B ITPRIP LHFPL6 LTBP2 POFUT4 TNFRSF11B TRAM2 PAPPA ZNF385A RTL8C PCDHB6 PPIC SIK1 DUOX2 SIX4 COL9A2 MDFIC HOXB3 OCA2 ZNF469 PLOD1 GLIPR1 MORF4L1 HS3ST2 ABLIM3 PRKD1 PDGFRB CDKN2A CYP1B1 RBM11 BCAT1 INHBA ADAM19 AMOTL2 TMEM45A SELE ISL2 DPYSL3 GAL3ST4 TIMP3 OSTM1 SPON1 SLC27A1 ARL2BP UBE2QL1 HES5 KCNS3 MYO5C GSTK1 TDRD5 GREM1 TIMP2 MRC2 SMAGP PCSK5 EPYC BACH2 GPX2 HOXB8 AKR1B1 RHBDL1 SLC5A1 LAMB2 ATP8B2 PDGFRL IFITM3 SNORC C11orf24 MEGF6 ELK3 CNN2 CXCL6 SOD3 HYCC1 COL1A2 PLIN2 MMP13 FOSL2 DCN SHH PAPSS1 LAMB3 CIMIP2C ITGBL1 HOOK3 QKI DEGS1 DUSP14 GPR39 TMEM119 ARHGEF5 RHOBTB1 DLX6 SHISA2 MYO5A MMP1 LYPD6 ZNF264 SLC22A11 RGCC RGS16 C17orf100 SERPINE2 NALF1 C1R GAS6 MRPS21 CNIH3 ZNF57 KIF21B PKN1 CSGALNACT1 CHKA KIF26B PPFIA3 MECOM UNC93A SDK1 BMP5 SLC11A2 CCDC102B MXRA8 EDNRA DLX5 COL11A1 HOXC9 ERMN MGST1 YBX2 SLITRK6 BEAN1 ZFPM2 TPBG FIBIN MCC MYADM BCL9L LAMP5 CMTM3 GYPC POSTN RYR1 FBLN2 ID4 GARRE1 POGLUT2 WBP1L MMP19 HTR2B LOXL1 PTGIS ANXA6 CHPF MAP3K7CL TNFSF4 FBXO17 NAV1 KCNE4 TXNDC15 SPARC RARRES2 PLXDC2 CDKN1C CLEC1A CRABP2 CDH2 MAP4K4 HOXC10 IL17A DDO LATS2 FYN LARP6 FGF7 EPAS1 LGALS1 FSCN1 CCN5 SDR42E1 CCL20 APIP TRIB2 GXYLT2 RAB17 RPL38 NUAK1 MARCO SLFN11 MEDAG S1PR3 CD99 DENND5A PECAM1 USH1C MMP10 ACKR3 SKI GAS7 SMIM3 FKBP9 DNAJB1 SOX7 UGCG KIAA1549L BBS4 CAVIN1 TLR4 PHLDA3 PPL MYH1 VAMP4 FZD1 ITGB8 THBS3 MARCKS NTAN1 ZNF331 FSTL1 KRT15 PRELP THBS2 CXCL5 IL1R1 PPEF1 PROM1 SLC3A1 IGFL1 TACSTD2 DUOXA2 HOXB4 HSPB2 CILP2 MT3 DMBT1 CD93 PRXL2C DAPK1 ID1 FMO1 F2R ANKRD6 CYTL1 RPS6KL1 CARD6 MB21D2 ITGA11 PEA15 ITGAV ELL3 IER5L CCL26 EHF JUNB PXDN ENOX1 ASPN CCN2 COL27A1 TMEM52 HHIP ZNF281 FHL3 ISLR GDPD1 MMP14 LRRC15 NXN EPHX3 EYA4 LNX1 RPS6KA2 THBD LRRC8A WWC3 COL6A3 SSPN BHLHE40 PCDHB2 PDGFA CORIN FGFBP2 PPP1R15A NRK IGFL2 DMTN CSGALNACT2 KCNQ1 KLK6 ADGRF5 BAIAP2L2 ADD3 PCDH17 EDN1 CDYL2 DKK3 ADAMTS2 DNM1 CPXM1 S100A11 IL24 LOX ZBTB42 CCDC8 CHST15 PDGFD APELA MYRIP NREP FGFBP3 GLB1L ITGB5 TSHZ2 B3GNT9 ARRDC3 SERPINE1 CHRNB1 CERCAM SOCS5 ADAMTS12 SFTA2 LBH TRDN PPP1R9A PFKFB3 AHNAK2 NUCB1 HEG1 COL5A1 HOXB5 NRP2 PAPLN MTERF1 ZNF521 SULF1 DPYSL2 ARL9 THY1 MRPS25 APOBEC1 ETS1 SYNDIG1 MCRIP1 TMC5 C3 HAS1 COL6A1 PRSS35 NR4A2 OVOL2 EFS DCBLD2 AMPH MXRA7 C1orf198 GAS2L3 FNDC1 SERPINH1 CHSY1 MPC2 MYOF CRISPLD2 PARVB HEY1 RAB2B HOPX LRRC32 CNRIP1 FILIP1L CLUH FRAT1 DOK5 KLK10 EGR2 CSRP2 RRAGD TNFRSF1A ADAM12 VCAN EMP3 GAB2 CKM SMURF2 ATF7IP2 COL12A1 ZNF618 ZNF587B TLR5 MGP FXYD5 AOPEP NLGN4X CCDC3 GLT8D2 MMP7 ARHGAP10 CYP2J2 RNF157 PLXDC1 IGFBP5 GLIS3 ETV1 TGFB1 CNTD1 KLF7 CDH13 ABLIM1 DACT1 DUS1L BICD1 EPHA3 FKBP1B PTHLH NID1 PABPC4L ACTA1 HSPG2 CD200 FN1 SLC39A11 C6orf15 ETV5 ESAM SLC2A1 SMAD7 STX3 MMRN2 LMCD1 APOD SRGAP2C RAB29 C1QTNF3 VCAM1 SFXN3 RHOQ NRIP3 ATP2C2 DUSP10 SCUBE3 CTSZ RHBDD2 C5orf46 SPINK1 RRAS MRAS GBGT1 FSTL3 PCOLCE KCND2 PLAT NPR3 GPX7 DNM3 VOPP1 PXDC1 TWSG1 MMP11 TAFA5 GAA CAMSAP2 HOXB2 NUDT12 COL1A1 GSDMB CLDN12 MEOX2 NR2F1 RIIAD1 FXYD4 SLC16A4 PRRX2 FAR2 DAPK2 RAMP3 ALDH1L2 LEF1 CALCRL THBS1 CTSK CFTR IFITM2 SLC16A10 DYSF SELENOM COL15A1 GPR176 GPR161 PLS3 ALPK2 SULT1C4 FAM168A FCRLB CEBPB TGFBI TSPAN4 FTO HLX ESM1 EPS8L3 SGIP1 GPX4 IGFBP7 TTYH3 ACSM3 MED15 MAP3K8 L3HYPDH IL17RB GABRA4 CHN1 CHSY3 NSUN7 SPMIP6 LEMD1 LYPD1 MMEL1 CDR2L LDB2 DKK2 PLPPR4 C11orf96 PAM SLC2A10 LUM GPC1 RNF183 TRIM29 PRLR NDP VGLL4 BICC1 LDOC1 HOXB9 TENM4 ISM1 NOX4 TMEM254 WNT5A MICA PPARG PIWIL2 GRB10 AGPAT4 UBAP2 CYYR1 FHDC1 ACOT13 GPR19 A2M MSC TAFA1 CD34 CYBRD1 ANGPT2 IER5 FOSL1 GPR35 DMRT2 GULP1 SPOCD1 XG ARLN PANK1 HAS2 TNFRSF12A SEC31A SACK1A ACY3 CRYM IFT172 RASA3 KRT6B PRR16 MYL5 FAM171B INMT MMP3 RAB5C PRR15L CTSF ACTA2 COMP ZFP37 TMEM158 ECM2 MYL6B BNIP3L ENTPD1 CAVIN4 HOXC6 ANXA5 INHBB PANX1 MATN3 IL6 HOXA13 ANGPTL2 EPHB2 FJX1 ST6GALNAC5 ZC2HC1C ANGPTL4 DOCK4 COL8A2 COL4A1 FRAT2 EFEMP1 GRAMD1B OXGR1 SPP1 LRP12 CD24 IL4R SELENON CAVIN3 TMEM106C FBXL2 HEY2 PIM1 CREG1 CD81 RAB31 CD109 COL6A2 COL5A2 HOXB7 FGD1 ZHX2 GLRB SLC44A5 BHLHE41 IRAK3 RBMS1 MINDY2 DSP SCEL ID3 CD59 KCNJ8 NR2F2 ZNF423 MGST2 FAAH GFPT2 ACTN1 VEGFC CEP15 ALDH1A3 ARSI MNX1 IER3 BSPRY GADD45A DDIT4L GGT5 GUCY1A2 NRARP GJA5 RGS4 ADGRL4 SFRP2 MMP8 ASAP1 COL7A1 ATP1A1 SPAG1 FOXA1 CNN3 SOCS3 EMILIN1 FASTKD1 CALHM5 TM4SF1 FBN1 GGTLC1 NINJ2 TWIST2 PEAR1 PDGFC KLF5 CLIC4 RHPN2 SORCS2 KLF2 TM4SF18 MACROD1 PTPN14 PMM2 SMIM24 TRIM47 KRTAP4-1 LTO1 DCBLD1 DIO2 GUCY2C MYH9 CDH5 GRP ZNF436 ENTPD6 CALB2 RIT1 HIF1A PMP22 WNK4 TFPI2 PTGS2 NFIL3 MAP7D1 MAGEH1 KRT6A RTN2 CDH11 DCHS1 OMD EMP1 GABARAPL1 SLC40A1 ZYX OLFM4 PTGES FBLN1 CYS1 ANXA1 RHOD S100A2 HBEGF TSEN2
Column: 12967_2023_4547_MOESM25_ESM.xlsx-WGCNA_module_genes-Blue_module
Caption: respectively 605, 900, and 1089 genes in green, yellow, and blue modules (Additional file **25**)  Additional file 25. Table S10: WGCNA module genes

Paper: PMC10566095 (part 1 of 2)
